Source: Rummagene, which extracts columns of genes from supplementary tables. Genes are given as human symbols even where the study used another organism, and not in the table's order.

Genes (18): HBB, HBA2, UBB, MT2A, CHI3L1, ANP32B, RPS4Y1, USP9Y, ZFY, DYNLL1, FTL, GFAP, EIF1AY, ATP1B1, UTY, DDX3Y, CLU, KDM5D
Column: 41598_2024_73535_MOESM1_ESM.docx-3-Gene

Genes (8): PRKCD, NCF2, MAP3K11, C5AR1, TUBB3, SPI1, EPB42, NADK
Column: 41598_2024_73535_MOESM1_ESM.docx-7-outEval_ept1

Genes (10): WAS, MT1H, SLC4A1, FOS, SERPINB1, CORO7, PADI4, CLNS1A, CORO1A, B4GALT5
Column: 41598_2024_73535_MOESM1_ESM.docx-7-outEval_ept2

Genes (8): KRT23, MYOM2, RPL18, SLC30A2, GPX3, IFIT1, S100A12, MT1H
Column: 41598_2024_73535_MOESM1_ESM.docx-11-Gene_Symbol

Paper: PMC11445468
